Paper: PMC8888566
Gene lists read by software from the paper's tables and supplementary files (Rummagene). Names were converted to human gene symbols, whatever the organism studied; row order is not kept.

Column: 41467_2022_28656_MOESM7_ESM.xlsx-Fig_4-4a-c_see_Supplementary_table_2; 41467_2022_28656_MOESM7_ESM.xlsx-Fig_4-Unnamed_20
Genes (16): RAD23A, MUS81, RFC2, XRCC3, FANCG, ACTB, RIF1, RMI1, POLM, DDB2, BRCA2, BRCA1, FANCE, EXO1, ASCC3, RAD51C

Column: 41467_2022_28656_MOESM7_ESM.xlsx-Fig_S7-S7a_fluoPEER_prediction_scores_Cherry_GFP_ratios_for_22_pegRNAs_at_7_different_fluoPEER_plasmids
Genes (5): MMUT, IARS1, ATP8B1, CTNNB1, ABCB4

Column: 41467_2022_28656_MOESM4_ESM.xlsx-Blad1-Supplementary_Data_file_1_differentially_expressed_genes_in_fluoPEER-edited_vs_fluoPEER-unedited_cell_populations_N_4_for_each_group
Caption: repair, specifically homologous recombination, and cell cycle progression (Fig. 4b, c and Supplementary Fig. **1**)  Supplementary Dataset 1
Genes (327): DUSP22, TMEM234, LUC7L3, PABPC1L, TMEM182, TXNRD3, DTNB, ACAD9, BLOC1S6, PHB1, RITA1, NOC3L, CMAS, UTP18, THUMPD2, CFAP54, CKLF, FEM1B, EIF5A, TEDC2, CCNB1, NBPF9, LRIF1, CARS1, AP4B1, PPM1D, CBY1, DNMT1, SCMH1, TRA2B, THOC2, MIPOL1, MATCAP1, C6orf89, BPTF, TMEM131, SRSF5, REL, INPP5E, SYTL1, AEN, MELK, SPIN4, BEST1, PRRC2C, SAC3D1, FRK, TMEM129, CCDC181, DPP7, MARS2, HSD11B1L, MTHFD1L, CFL1, HELLS, ALDH3B1, POLM, HTN1, RECQL4, UCKL1, RIF1, VAPB, ZMYM1, PFDN5, IWS1, MCM5, LAMA3, SLC35F2, TCHP, YAE1, BRCA1, TOP3B, AMPD2, DCD, CNOT10, RPL10, PMS1, TTLL12, SLC26A2, ORC5, JMJD4, SMC4, IGF2BP2, TBC1D8B, GPT2, NBPF14, KDELR1, UPF2, HMOX1, IQCM, ATP6V1E1, GPSM1, NUDT16L1, MUS81, CCDC15, NT5M, SERF2, SPECC1L, HMGB3, PHF21B, PKMYT1, PCNX2, ADI1, RFC2, AVPI1, F8A3, UCHL3, CYSLTR1, CD63, CCDC91, DZIP1, CCS, SLTM, POLR3K, SLFN12L, FITM2, SF3B4, STIP1, SULT1B1, CDC42EP1, CHAC1, CAND2, SLC1A5, FAHD2A, ZMYM4, RP9, ASXL3, SCFD2, MMS19, ANKRD17, EIF5AL1, ACYP1, RHBDF1, CD81, FAM32A, AHI1, ADAMTSL3, PSMG1, LATS1, ASCC3, PMM2, OGT, CAP1, RMI1, EEF1A1, KIF24, ACTA2, LRRC37A, MYLK3, NPIPB5, HROB, ZNF793, FBXO15, DNAJB11, PCSK5, ANKRD26, SELENOO, LOC102724560, RAB10, APTX, CFAP69, ALG12, PANK2, SH3GL2, CLPTM1, WBP4, PPP1R35, PIBF1, STX1A, RAD51C, ADAM32, CENPT, BAZ1A, ANKRD1, RRP9, VIPR1, DNAJA3, PNN, FRA10AC1, PAQR6, MAP1LC3B, RNF208, DPH7, SRSF11, INTU, RRP8, PPIG, ARFIP2, ATG4C, H3-3A, CSE1L, PRR14, TMBIM6, RBM8A, EEFSEC, TAF1D, FOXN4, ELP1, ACTN2, MAGEF1, REXO4, MDN1, GDAP1, TRIM22, CDC7, BRCA2, KIF27, NEDD4, CHD9, ATP6V0E1, AGA, CYB5R1, YARS1, NBPF3, NAGLU, MAB21L3, KIAA1328, CEP295, H1-0, GPR153, WDR27, XAF1, KIAA0408, NDRG4, RAP1GAP2, BLOC1S2, ZNF580, KTN1, VWA8, ATP6V1D, TUBG2, TET1, FUS, SLC37A4, PALLD, ZNF148, NBPF12, C1orf35, ZNF256, DNAJC2, SSR2, ZBTB33, ASNS, CBS, NCAPG, NEGR1, XRCC3, ACTG1, DYNC2H1, ATP6V1G1, CHAF1A, ZP3, ACTB, DDX11, NBPF15, GADD45A, GARS1, DDB2, SAT1, DDX10, TAFAZZIN, PRPF38B, SAR1A, IGSF6, GREP1, RPP38, SOS1, EXOSC9, YDJC, SREK1, RIOX2, RNF40, RAD54B, LTN1, RAD23A, SFT2D2, RBM3, NFXL1, KYNU, NBPF11, FDXR, TAGLN2, PCK2, ECPAS, KIZ, CTH, CDC6, RPUSD3, PPP2R5B, PDE9A, UCHL5, ASS1, PGS1, SRSF9, VPS13B, ARL6IP1, CHCHD4, TFPI, ACTR1B, ZNF346, AMACR, MAN2A2, IDI1, LPXN, PLCB4, GOLGA4, NOP56, EXO1, COL9A3, ALDH1L2, PHLDA3, ORC4, USP6NL, FAM241A, RASSF1, TMEM45A, FANCG, FANCE, FSIP2, OXLD1, REPS2, RPS15, TRIM35, EZH2, TRIM33, IFFO1, OVGP1

Column: 41467_2022_28656_MOESM4_ESM.xlsx-Blad1-Unnamed_1
Caption: repair, specifically homologous recombination, and cell cycle progression (Fig. 4b, c and Supplementary Fig. **1**)  Supplementary Dataset 1
Genes (333): ORC5, VIPR1, TEDC2, SELENOO, CYB5R1, DCD, MATCAP1, RHBDF1, PRRC2C, H3-3A, YDJC, FAHD2A, OVGP1, CSE1L, GPT2, ALDH3B1, SRSF5, VAPB, XAF1, PCK2, NBPF15, FAM32A, ATP6V1E1, DYNC2H1, TAGLN2, RITA1, NPIPA2, POLR3K, UCKL1, RAB10, AHI1, TBC1D8B, IGSF6, PHF21B, CHD9, FAM241A, EEFSEC, KIZ, NEGR1, HELLS, RASSF1, JMJD4, NBPF12, MAB21L3, TRIM33, MIPOL1, PMS1, PFDN5, PHB1, SLC35F2, RBM3, PRR14, NEDD4, ACAD9, SLTM, TRA2B, FOXN4, OXLD1, FANCE, SCMH1, PHLDA3, F8A3, RPL10, AEN, CNOT10, ZMYM4, ASS1, LPXN, EIF5AL1, NBPF9, MARS2, LATS1, PMM2, CMAS, RAD51C, RRP9, LRIF1, DNAJB11, FBXO15, NT5M, FRK, RPS15, UCHL3, HSPA1B, MMS19, UCHL5, CLPTM1, FEM1B, CCNB1, ZBTB33, ELP1, SH3GL2, IDI1, WDR27, BRCA2, LAMA3, SOD2, PANK2, ANKRD1, HMOX1, SREK1, NBPF14, CBY1, ATP6V1G1, RIF1, RECQL4, SAR1A, FSIP2, APTX, EXOSC9, NDRG4, ACTA2, KIAA1143, VWA8, SLC37A4, C1orf35, CCS, CYSLTR1, KIAA1328, RAP1GAP2, CFL1, AGA, NBPF11, RRP8, RMI1, UTP18, INPP5D, BEST1, HSD11B1L, ARFIP2, LUC7L3, UPF2, PGS1, DDB2, SPECC1L, TOP3B, WBP4, LRRC37A, DPH7, AVPI1, FUS, INPP5E, ATP6V0E1, RIOX2, TMEM131, CAP1, IGF2BP2, RPP38, CTH, ALDH1L2, PKMYT1, INTU, MAGEF1, REXO4, NAGLU, ANKRD26, CHCHD4, MCM5, PAQR6, ZNF256, DNMT1, SERF2, MUS81, ADI1, NOC3L, PPM1D, CFAP54, IWS1, CCDC15, SYTL1, ACTG1, SLC1A5, DDX11, GADD45A, GOLGA4, REPS2, NPIPB5, SPIN4, PNN, POLR2J3, PSMG1, TRIM35, BAZ1A, MDN1, SRSF9, C6orf89, GPR153, H1-0, ALG12, GREP1, SAT1, GDAP1, PALLD, DZIP1, COL9A3, RAD54B, CEP295, SAC3D1, F8A1, EEF1A1, CENPT, DDX10, VPS13B, BLOC1S6, ASCC3, ZMYM1, EZH2, FANCG, ANKRD17, ACYP1, ECPAS, SMC4, PIBF1, ZP3, PABPC1L, RBM8A, PCSK5, STX1A, TTLL12, NUDT16L1, ACTR1B, MELK, AP4B1, THOC2, NOP56, TXNRD3, NFXL1, PDE9A, YAE1, SULT1B1, MTHFD1L, DUSP22, CKLF, IFFO1, FDXR, AMPD2, MAP1LC3B, TUBG2, RP9, FITM2, CARS1, ASXL3, KTN1, NBPF3, SOS1, CCDC181, ORC4, HMGB3, CCDC91, CDC42EP1, PPP2R5B, RPUSD3, ACTN2, THUMPD2, EIF5A, TAF1D, ACTB, DTNB, ADAM32, RNF208, CDC7, PPP1R35, HTN1, HLA-DQA1, CLIC1, SRSF11, BPTF, CAND2, RFC2, YARS1, RAD23A, TMEM129, FRA10AC1, ATG4C, ARL6IP1, POLM, OGT, TRIM22, TMEM234, MAN2A2, BRCA1, ZNF793, CFAP69, PCNX2, CD63, KIF27, NCAPG, BLOC1S2, CHAF1A, GPSM1, EXO1, SFT2D2, PPIG, KIF24, USP6NL, ATP6V1D, SLFN12L, SSR2, TFPI, MYLK3, CHAC1, DPP7, KYNU, XRCC3, DNAJA3, RNF40, CD81, SF3B4, TRIM27, PRPF38B, SCFD2, ZNF346, CBS, AMACR, PLCB4, LTN1, KIAA0408, HROB, DNAJC2, KDELR1, REL, CDC6, ADAMTSL3, ZNF580, ASNS, SLC26A2, TMBIM6, TMEM182, ZNF148, TET1, STIP1, TCHP, TMEM45A
